Paper: PMC13550501
Gene lists read by software from the paper's tables and supplementary files (Rummagene). Names were converted to human gene symbols, whatever the organism studied; row order is not kept.

Column: v1.xml-Table_2-Unnamed_0
Genes (11): FANCA, PMS2, CTNNA1, BRCA2, MSH6, MUTYH, EPCAM, APC, CDH1, MSH2, ATM

Column: 41431_2025_1994_MOESM3_ESM.xlsx-Tabelle1-Supplementary_Table_2
Genes (149): CDH1, RSKR, PTPRH, TIGD4, OR52L1, ALKBH3, DCHS2, TEKTL1, ATP10B, GPLD1, TMEM134, PADI2, TMEM54, FYB2, SDCBP2, ABHD15, USP45, AUNIP, GUCA1C, PON3, CNTLN, TRIM38, FSCB, EIF5B, GCNT3, PTN, PXMP2, SFXN2, TGM4, COL6A5, EGFL8, MTUS1, PCDHGA10, ARID4A, ASB6, CENPW, DUXA, CYP2A13, SLFN12L, OR13C9, TRIM45, BTNL9, LILRB1, ZNF543, ACOXL, SACK1A, PSMB11, ATM, EFCAB3, MRNIP, ABTB1, SLFNL1, MICU2, RNASEL, DCAKD, PDIA2, CTSW, CIMIP2A, C1orf141, CCDC63, HHLA2, SLC5A4, ATPSCKMT, TRIM40, TRMT10B, PZP, SLC6A13, RANGRF, ECT2L, ERICH6, IFIH1, IGSF10, PPIC, OR51G1, GPATCH2L, ECRG4, ASAH2, DUOX2, TP53I3, GBP5, ATP13A5, KCNK16, FBXW8, FANCA, TEX15, APOBEC1, PHKB, MYH7B, KDM2B, MLNR, TRIM31, ABCC12, ITGA10, ZNF585B, PCDHB7, PRSS57, OSCP1, SERPINA10, BTNL2, TRMT5, SLC22A11, ADPRH, KRT36, ALDH1B1, KCNRG, BRICD5, PCDHGA9, MTNAP1, PTCHD3, DHCR7, KIF19, SDSL, NTN3, GJA10, SERPINA9, ICAM4, RNF186, SLC27A6, RABEPK, DUSP18, RIPK3, ZNF599, CHIT1, SFI1, CRNKL1, KRTAP21-2, STX10, IFI44L, ELMO3, KRT76, MS4A12, MYBPHL, TIAM2, IFNE, KALRN, ANO7, GPR151, GPNMB, SOSTDC1, GPRC5A, MYO1A, SAXO2, OR51I2, ZSCAN31, ADGRF3, HAGH, CPA4, PDE11A, PCDHA10
